Paper: PMC9718502
Source: Rummagene, which extracts columns of genes from supplementary tables. Genes are given as human symbols even where the study used another organism, and not in the table's order.

Column: v1.xml-Table_1-Unnamed_0
Genes (21): HOXD11 BMAL2 SLC38A8 MLLT11 GNG4 DCBLD2 S100A2 CPS1 KLK14 CD8A WDR72 COXFA4L3 CDA TGM4 IGF2BP1 AKR1C4 TMEM156 AFAP1L2 UCHL1 CSAG2 PCSK1

Column: v1.xml-Table_1-Gene_Expression
Genes (23): KCNK12 BPIFA2 POPDC3 CSF2 CD274 F7 SPX INSL4 NKG7 HOXD13 CALB1 GPR84 CD70 MYBL1 F2 GZMB KCNU1 UGT3A1 C12orf56 AKR1C2 BATF3 MET HEPACAM2

Column: v1.xml-Table_1-Protein_Expression_RPPA
Genes (9): PAH TBX21 CD274 AIM2 AKR1C4 MLLT11 HOXD13 DCBLD2 ZMAT4

Column: v1.xml-Table_1-Unnamed_5
Genes (6): PARK7 CD274 FOXM1 JAK2 BCL2L11 GATA6
